Gene lists read by software from the paper's tables and supplementary files (Rummagene). Names were converted to human gene symbols, whatever the organism studied; row order is not kept.

Genes (6): GRIN2A, JMJD1C, ASCC3, REV3L, RBM23, ATE1
Column: mmc2.xlsx-Table_S6-Unnamed_23

Genes (5): APH1A, CA14, CIART, PRPF3, C1orf54
Column: mmc3.pdf-5-Unnamed_1

Paper: PMC12824624
